Gene lists read by software from the paper's tables and supplementary files (Rummagene). Names were converted to human gene symbols, whatever the organism studied; row order is not kept.

Genes (8): ERBB2, TP53, MTHFR, CYP2D6, MPO, GSTP1, CYP19A1, CBR3
Column: CG-11-146.nxml--Gene
Caption: **4**  Selected Genetic Polymorphisms Affecting Response to Therapy in Breast Cancer PatientsCBR3MnSODMPOGSTP1MTHFRCYP2D6CYP19A1TP53HER2

Paper: PMC2878980
